Paper: PMC10349040
Source: Rummagene, which extracts columns of genes from supplementary tables. Genes are given as human symbols even where the study used another organism, and not in the table's order.

Column: 41467_2023_40022_MOESM1_ESM.pdf-6-Gene
Caption: with tumour regression or stable disease, whereas two were resistant (Fig. 2A and Fig. S**1A**)  Supplementary Information
Genes (7): TBP NDUFS6 NDUFAB1 NDUFA7 MRPS12 AIFM1 NDUFV1
